Source: Rummagene, which extracts columns of genes from supplementary tables. Genes are given as human symbols even where the study used another organism, and not in the table's order.

Genes (5): DCAF12, KIF24, NUDT2, UBAP1, UBAP2
Column: v1.xml-Table_1-Gene

Paper: PMC2753870
